Source: Rummagene, which extracts columns of genes from supplementary tables. Genes are given as human symbols even where the study used another organism, and not in the table's order.

Genes (9): ANKRD30A, CD44, GATA3, KRT7, SNAI2, SOX10, SOX2, SOX9, TWIST1
Column: CJP2-10-e12362-s001.pdf-1-p53

Genes (8): H3-3A, KMT2A, PDGFRA, PPARG, RAD51D, RICTOR, VEGFA, VHL
Column: CJP2-10-e12362-s001.pdf-2-Gene_mutations_amplifications

Genes (7): GID4, IKBKE, LYN, MDM4, PIK3C2B, RAD21, RPTOR
Column: CJP2-10-e12362-s001.pdf-2-Gene_mutations_amplifications_1

Genes (8): ARFRP1, CTNNA1, KEAP1, MRE11, NOTCH1, SNCAIP, SOX9, SPEN
Column: CJP2-10-e12362-s001.pdf-2-Gene_mutations_1

Genes (9): APC, CD79A, CDK12, CUL4A, LTK, MAPK1, NTRK1, PMS2, TP53
Column: CJP2-10-e12362-s001.pdf-3-Unnamed_0

Genes (9): BRCA1, EMSY, EP300, FGF19, FGF3, FGF4, IDH1, IKZF1, TIPARP
Column: CJP2-10-e12362-s001.pdf-3-CNA-COPY-Number

Genes (10): ATR, BTG2, CCND2, FLCN, HDAC1, KDR, MAP3K1, MLH1, MTOR, TBX3
Column: CJP2-10-e12362-s001.pdf-3-Unnamed_4

Genes (9): ALK, AR, AURKA, BCL6, CDKN2A, FANCG, FGFR2, PARP2, RNF43
Column: CJP2-10-e12362-s001.pdf-3-SV-Protein-Change

Genes (9): BRCA2, BRIP1, FANCA, FGFR1, MYC, PIK3CA, PTCH1, RAD52, RAF1
Column: CJP2-10-e12362-s001.pdf-4-SV-Protein-Change

Genes (8): BCOR, DOT1L, EPHA3, NF1, PRKAR1A, RAD51C, RB1, SPOP
Column: CJP2-10-e12362-s001.pdf-4-SV-Protein-Change_mutation

Genes (8): ATM, CSF1R, DIS3, HSD3B1, INPP4B, NBN, NRAS, NSD2
Column: CJP2-10-e12362-s001.pdf-4-CNA-COPY-Number

Genes (10): FANCL, GNA11, MAP2K4, MKNK1, MSH6, MUTYH, NTRK2, PIK3C2G, PIK3R1, TSC2
Column: CJP2-10-e12362-s001.pdf-4-Unnamed_0

Genes (8): AMER1, BRD4, CIC, MED12, NOTCH3, NSD3, SMAD4, ZNF703
Column: CJP2-10-e12362-s001.pdf-5-CNA-COPY-Number

Genes (9): FANCC, FOXL2, GNA13, HGF, PALB2, PDCD1, POLE, ROS1, STK11
Column: CJP2-10-e12362-s001.pdf-5-Unnamed_0

Genes (9): ARID1A, CHEK2, CUL3, FBXW7, FH, MST1R, NOTCH2, RARA, TYRO3
Column: CJP2-10-e12362-s001.pdf-5-Unnamed_4

Genes (8): CASP8, CDK4, ERBB3, ERBB4, ESR1, JAK3, KEL, TGFBR2
Column: CJP2-10-e12362-s001.pdf-5-SV-Protein-Change

Paper: PMC10800294
